Source: Rummagene, which extracts columns of genes from supplementary tables. Genes are given as human symbols even where the study used another organism, and not in the table's order.

Genes (9): CCL2 IL11 IL2 IL3 IL4 IL5 IL6 IL7 KITLG
Column: 41409_2023_2068_MOESM1_ESM.docx-0-Protein
Caption: hematopoietic cells and the migration of mature blood cells to peripheral blood (see Table **S1**)  Supplemental material document

Paper: PMC10622312
